Paper: PMC4378860
Source: Rummagene, which extracts columns of genes from supplementary tables. Genes are given as human symbols even where the study used another organism, and not in the table's order.

Column: pone.0120195.s001.docx-0-Gene_Symbol
Caption: as well as receptors for serotonin and melatonin were extracted including annotations depicted in **S1**  Gene expression data for key enzymes in tryptophan serotonin and melatonin metabolism and receptors for melatonin and serotonin in small intestinal epithelium and pancreas.(DOCX)  Click here for additional data file
Genes (28): HTR7 MTNR1B HTR3B HTR1B ASMTL MAOA HTR3A HTR6 HTR3C HTR2B HTR1F HTR4 TPH1 HTR1A PTH DDC TPH2 IDO2 ASMT HTR2A HTR2C IDO1 MTNR1A HTR5A HTR1E TDO2 AANAT HTR1D
